Paper: PMC9932081
Gene lists read by software from the paper's tables and supplementary files (Rummagene). Names were converted to human gene symbols, whatever the organism studied; row order is not kept.

Column: 41598_2023_29212_MOESM14_ESM.xlsx-Female-Unnamed_2
Caption: response and cell-cycle activity were commonly dysregulated in both sexes (Fig. 4, Supplemental Table **S7**)  Supplementary Table S7
Genes (234): ABCB8, ABCG1, ABHD16A, ABT1, ACAA1, ACTA2, ACVR2B, ADAM18, ADCK1, ADCY5, ADIPOR2, ADORA1, ADRB1, AEBP1, AGL, AGPAT4, AK5, AKT1S1, ALDH4A1, AMACR, AMZ1, ANAPC13, ANGPTL3, AP1AR, APC2, ARID5A, ARRDC4, ART3, ASB2, ATP6V0D1, ATPAF2, B3GAT3, BACH2, BCKDK, BCL11B, BGN, BLM, BSCL2, BTD, CAPN1, CAPN6, CCBE1, CCL5, CCNA1, CD3D, CD3E, CDK19, CDK5RAP1, CELF2, CEP85, CITED2, CMKLR1, COL10A1, COL8A1, CPE, CPQ, CREB5, CTSA, DAPK2, DDC, DDIT4, DMAC2, DPAGT1, DPP8, DPYD, DUSP1, DUSP10, DZIP3, ECSIT, ELAC2, ELL3, ELOVL2, ELP1, ERP29, ESR1, EYA4, FADS1, FAM20A, FANCI, FAS, FBXO7, FECH, FIG4, FLRT2, FOS, FOSB, FOXN4, FRS2, GADD45A, GBA1, GCK, GNGT1, GPR37, GRHL2, GRIK2, GYS1, HAND1, HDHD5, HHATL, HHIPL1, HPGDS, HRH1, IFI6, IFNK, IGFBP3, IGFBP6, IGSF1, INHA, ISG15, ITIH4, ITK, JUP, KCNAB2, KCTD17, KERA, KLHDC3, LDLR, LIF, LIMD1, LMNA, LRRC4, LSS, MANBA, MAPK8, MAPKAP1, MIEF2, MND1, MRPL11, MVD, MVK, MVP, NAGA, NAGLU, NAT9, NDNF, NDST3, NDUFA10, NELFE, NEURL1, NFIC, NHERF1, NIPSNAP1, NMRAL1, NOSIP, NOVA1, NRG1, NSG1, NSUN7, NT5DC2, NT5E, NUP210, NUPR1, OCA2, PAK4, PANK2, PARP2, PAX6, PDE3B, PDE6A, PDP1, PENK, PGAM2, PGPEP1L, PHGDH, PKHD1, PLAG1, PLCD1, PLXNB2, POGLUT1, POLA1, POLL, PPARG, PRDX1, PRXL2B, PTDSS1, PTK6, PTX3, QRICH1, RANGAP1, RCC1L, REEP1, REXO2, RIGI, RMI2, RNASEL, RNF122, RNMT, RPN2, RPS13, RPUSD1, RSAD2, RYR3, SASH1, SEMA4D, SERPINB5, SERPINC1, SERPING1, SH2D4A, SLC25A39, SLC4A5, SLIT3, SOD3, SSRP1, STK33, STK39, TADA1, TAF6, TBL3, TCN2, TGFBR2, TGM5, THNSL1, THNSL2, TMEM165, TMPRSS13, TP53RK, TRIM56, TRMT9B, TXNIP, UPF1, USP3, UTP18, VARS2, VAV2, WDR12, WDR18, WDR81, WFDC1, WFS1, WSB2, XYLB, ZC3H11D, ZFP3, ZFP36

Column: 41598_2023_29212_MOESM14_ESM.xlsx-Male-HGNC_Symbol
Caption: response and cell-cycle activity were commonly dysregulated in both sexes (Fig. 4, Supplemental Table **S7**)  Supplementary Table S7
Genes (246): A1CF, ABCA1, ABT1, ACAD9, ACADL, ADCYAP1R1, ADRA1A, ADRA1B, AHI1, AHSP, ALAS2, ALOX5, ANGPTL4, ANXA3, ARPC1B, ATL1, ATP13A1, ATP8B1, AVL9, AXL, BEST1, BICD1, BLNK, BNIP3, BYSL, C1QA, C1QC, C1R, CADM1, CAMK1D, CASQ2, CATSPERG, CCBE1, CCDC40, CCL14, CCR5, CCRL2, CD14, CD200, CD40, CD74, CDH23, CDK2, CENPU, CHD1L, CHI3L1, CLIC5, CNOT11, CNR1, COL4A5, COL4A6, CORO1A, COTL1, CSF1, CSF1R, CTSB, CTSS, CX3CR1, CYBB, DDIT4, DENND5A, DGKG, DGKZ, DHODH, DHX34, DOCK2, EBI3, EFEMP1, EHD3, EIF2AK2, EIF4G1, EIF4G3, ENOX1, EPC1, ESAM, EVPL, F13A1, F2R, F8, FASTKD1, FASTKD4, FBN2, FCGR3A, FERMT3, FGB, FGR, FLRT3, FMNL1, FOLR2, FST, GABRB1, GDF5, GM2A, GNA15, GRK5, HAND1, HEY1, HK1, HMOX1, HMOX2, HSD11B2, IFI44L, IGSF6, IKZF4, IL1RN, IL6R, INPP5D, INSIG1, INTS4, ITGAL, ITGB2, ITIH4, KCNC2, KDM1A, KDR, KHDRBS3, KRT8, LAMA2, LAT2, LCN2, LDB3, LDHA, LDLRAD4, LIPA, LOXL2, LRRFIP2, LTF, LYL1, LYN, MALT1, MAP4K1, MED9, MGLL, MRC1, MSR1, MYD88, NAB1, NBAS, NCKAP1L, NCOA7, NFE2L3, NFIA, NFKBID, NME4, NR1H3, NSUN7, NTNG2, PABPC5, PACSIN1, PARP10, PFKFB2, PFKFB3, PFKL, PGK1, PGLYRP1, PHF21B, PIK3AP1, PIK3R5, PKD2L2, PLAC8, PLAUR, PLXNC1, PNLDC1, PREX1, PRKCQ, PRKRA, PSMB8, PSMB9, PSTPIP1, PTAFR, PTH1R, PTK2B, PTPN2, PTPN22, PTPN6, PTPRC, PTPRJ, RAB3A, RAP1GAP2, RAPGEF4, RASAL3, RETN, RHAG, RIOK1, RNF114, ROBO3, RPP40, RRP12, RRP8, RSL1D1, RUNX1, S100A16, SCIN, SCN9A, SEMA4A, SETDB2, SEZ6L, SHCBP1L, SIDT2, SIGLEC1, SLAMF7, SLC2A1, SMYD1, SNTB2, SPI1, SREBF2, SRGN, STK10, STX7, SYBU, SYT12, SYT17, SYTL3, SYTL5, TATDN1, TGFB1, THG1L, TIGAR, TLR4, TNFRSF1B, TNFRSF21, TNNI2, TOX, TPT1, TRAF3, TRIM10, TRPM2, TRPM8, TTC21B, TTF1, TTLL5, TYROBP, UCN, UCP2, UNC93B1, UPP1, VAC14, VAV1, VEGFA, VOPP1, WDR46, WHRN, ZBTB47, ZC3H11D, ZFHX4, ZNF777

Column: 41598_2023_29212_MOESM14_ESM.xlsx-Common-Unnamed_2
Caption: response and cell-cycle activity were commonly dysregulated in both sexes (Fig. 4, Supplemental Table **S7**)  Supplementary Table S7
Genes (223): ABCG1, ABHD16A, ABT1, ACAA1, ACVR2B, ADCK1, ADCY5, ADIPOR2, ADORA1, ADRB1, AEBP1, AGL, AGPAT4, AK5, AKT1S1, ALDH4A1, AMACR, ANAPC13, ANGPTL3, AP1AR, AP1S3, ARID5A, ARRDC4, ART3, ASB2, ATP6V0D1, B3GAT3, BACH2, BCKDK, BCL11B, BGN, BLM, BPI, BSCL2, BTD, CAPN1, CCBE1, CCL5, CCNA1, CD3D, CD3E, CD8A, CDK19, CDK5RAP1, CELF2, CEP85, CITED2, CMKLR1, COCH, COL10A1, COL8A1, CPE, CPQ, CREB5, CTSA, DAPK2, DDC, DDIT4, DPAGT1, DPYD, DUSP1, DUSP10, DZIP3, ECSIT, ELAC2, ELL3, ELOVL2, ELP1, ERP29, ESR1, EYA4, FADS1, FAM20A, FANCI, FAS, FBXO7, FECH, FIG4, FLRT2, FOS, FOSB, FOXN4, FRS2, GADD45A, GBA1, GCK, GNGT1, GPR37, GRHL2, GRIK2, GYS1, HAND1, HDHD5, HHATL, HHIPL1, HPGDS, HRH1, IFI44L, IFI6, IFNK, IGFBP3, IGFBP6, IGSF1, INHA, ISG15, ITIH4, ITK, JUP, KCNAB2, KCTD17, KERA, KLHDC3, LDLR, LIF, LIMD1, LMNA, LRRC4, LSS, MANBA, MAPK8, MAPKAP1, MND1, MRPL11, MVD, MVK, MVP, MX1, NAGA, NAT9, NDNF, NDST3, NDUFA10, NELFE, NEURL1, NFIC, NHERF1, NINJ2, NMRAL1, NOSIP, NOVA1, NRG1, NSG1, NT5DC2, NT5E, NUP210, NUPR1, OCA2, PAK4, PANK2, PARP2, PAX6, PDE3B, PDE6A, PDP1, PENK, PGAM2, PHGDH, PKHD1, PLAG1, PLCD1, PLXNB2, POGLUT1, POLA1, POLL, PPARG, PRDX1, PRXL2B, PTDSS1, PTK6, PTX3, QRICH1, RANGAP1, RASSF1, REXO2, RIGI, RMI2, RNASEL, RNF122, RNMT, RPN2, RPS13, RPUSD1, RSAD2, SASH1, SEMA4D, SERPINB5, SERPINC1, SERPING1, SH2D4A, SLAMF6, SLC25A39, SOD3, SSRP1, STK33, STK39, TADA1, TAF6, TBL3, TCN2, TGFBR2, TGM5, THNSL2, TMEM165, TP53RK, TRAF3IP2, TRIM56, TRMT9B, TXNIP, UPF1, USP3, UTP18, VARS2, VAV2, WDR12, WDR18, WDR81, WFDC1, WFS1, WSB2, XYLB, ZC3H11D, ZFP3, ZFP36

Column: 41598_2023_29212_MOESM14_ESM.xlsx-Common-Unnamed_5
Caption: response and cell-cycle activity were commonly dysregulated in both sexes (Fig. 4, Supplemental Table **S7**)  Supplementary Table S7
Genes (240): A1CF, ABCA1, ABCC1, ABT1, ACAD9, ACADL, ADCYAP1R1, ADRA1A, ADRA1B, AGPAT3, AGTRAP, AHI1, AHSP, AKT3, ALAS2, ALOX5, ANGPTL4, ANXA3, ATP8B1, AXL, BCAR3, BICD1, BLNK, BNIP3, BYSL, C1QA, C1QC, C1R, CADM1, CAMK1D, CCBE1, CCL14, CCR5, CCRL2, CD14, CD40, CD74, CDK2, CDKL1, CENPU, CHD1L, CHI3L1, CHST15, CLIC5, CNOT11, CNR1, COL4A5, COL4A6, CORO1A, COTL1, CSF1, CSF1R, CSF2RB, CTSB, CTSS, CX3CR1, CYBB, DCBLD2, DDIT4, DDO, DGKG, DGKZ, DHODH, DHX34, DOCK2, EBI3, ECI1, EFEMP1, EHD3, EIF2AK2, EIF4G1, EIF4G3, ENOX1, EPC1, EVPL, F13A1, F2R, F8, FASTKD1, FASTKD4, FAXDC2, FERMT3, FGB, FGR, FLRT3, FOLR2, FST, GDF5, GM2A, GMFG, GNA15, GPX3, GRK2, GRK3, GRK5, HACD1, HAND1, HECW2, HEY1, HK1, HMOX1, HMOX2, HSD11B2, HSPA6, IFI44L, IKZF4, IL1RN, IL6R, INPP5D, INSIG1, INTS4, ITGAL, ITGB2, ITIH4, KCNC2, KDM1A, KDR, KHDRBS3, KLHL2, KRT8, LCN2, LDHA, LDLRAD4, LIPA, LMBRD1, LOXL2, LRRFIP2, LSS, LTF, LYL1, LYN, LYVE1, MALT1, MAP4K1, MBOAT1, MED9, MGLL, MRC1, MYD88, MYOF, NAB1, NBAS, NCKAP1L, NCOA7, NFE2L3, NFIA, NFKBID, NME4, NR1H3, OPN1SW, PARP10, PDIA2, PDP1, PDSS2, PFKFB2, PFKFB3, PFKL, PGK1, PGLYRP1, PHF21B, PHF23, PHLDA1, PIK3AP1, PIK3R5, PLAC8, PLAUR, PLCD1, PLD4, PPM1K, PPP2R3A, PREX1, PRKCQ, PRKRA, PSMB8, PSMB9, PSTPIP1, PTAFR, PTH1R, PTK2B, PTPN2, PTPN22, PTPN6, PTPN7, PTPRC, PTPRE, PTPRJ, RASAL3, RETN, RIOK1, RNF114, RNF185, RPP40, RRP8, RSL1D1, RUNX1, SCN9A, SETDB2, SIGLEC1, SLAMF7, SLC2A1, SMYD1, SPI1, SQLE, SRD5A3, SREBF2, STK10, TATDN1, TGFB1, THG1L, TIGAR, TLR4, TNFRSF1B, TNFRSF21, TNNI2, TPT1, TRAF3, TRIM10, TRIM2, TRPM2, TRPM8, TTC21B, TTF1, TTLL5, TYROBP, UBXN2B, UCN, UCP2, UNC93B1, UPP1, USP54, VAC14, VAV1, VEGFA, VOPP1, VRK2, WDR46, ZBTB47, ZC3H11D, ZFHX4, ZNF777

Column: 41598_2023_Article_29212.nxml--ID
Caption: and 18 upregulated genes. The genes with high VIP values are listed in Table **6**  Top 30 potential coding biomarkers in male fetal LV tissue exposed to excess TZAR1LOC105615954NR1H3PDSS2GAS1UBE2FLOC101113807BYSLLOC114115129MON1AFAM83CATP10DGDF5SYT12ABT1TTC1TRNAM-CAU_5LOC114110 177LOC106991502SYT17PLAC9DHODHNAB1LOC114113924LOC114110995CAPN6LOC101111394NXPH3LOC114116100LOC114116498
Genes (19): ABT1, ATP10D, BYSL, CAPN6, DHODH, GAS1, GDF5, MON1A, NAB1, NR1H3, NXPH3, PDSS2, PLAC9, SACK1C, SYT12, SYT17, TTC1, UBE2F, ZAR1
